Paper: PMC11092937
Gene lists read by software from the paper's tables and supplementary files (Rummagene). Names were converted to human gene symbols, whatever the organism studied; row order is not kept.

Column: crc-24-0011-s08.docx-0-MUC1-C
Genes (12): GBP1, IDO1, IFIH1, IRF9, ISG15, MX1, NOTCH3, OAS1, SOX2, STAT1, STAT2, WARS1
